Gene lists read by software from the paper's tables and supplementary files (Rummagene). Names were converted to human gene symbols, whatever the organism studied; row order is not kept.

Genes (12): HSP90AA1, LY96, BRAF, CSNK2B, PDE10A, APP, PRKAA2, BACE1, MAP2K1, CYP11A1, NR1H2, TGFBR1
Column: fphar-09-00801.nxml--Gene_name
Caption: Table **1**  Highly potential targets of berberineTGFBR1APPaflCBACE1MAP2K1BRAFCYP11A1CSNK2BPDE10ALY96PRKAA2NR1H2HSP90AA1

Paper: PMC6066535
